Paper: PMC12451989
Source: Rummagene, which extracts columns of genes from supplementary tables. Genes are given as human symbols even where the study used another organism, and not in the table's order.

Column: bb-2025-12254.nxml-Table_2-Gene
Genes (9): CREBBP FBXW7 FLT3 KMT2D KRAS NOTCH1 NRAS PTPN11 USP7
